Paper: PMC10865383
Gene lists read by software from the paper's tables and supplementary files (Rummagene). Names were converted to human gene symbols, whatever the organism studied; row order is not kept.

Column: v319.xml-Table_1-Genes_Tested_in_Case_Examples
Genes (11): CFTR, CYP2B6, CYP2C19, CYP2C9, CYP2D6, CYP3A5, HTR2A, NUDT15, RYR1, SLC6A4, TPMT
